Source: Rummagene, which extracts columns of genes from supplementary tables. Genes are given as human symbols even where the study used another organism, and not in the table's order.

Genes (40): ACOT11 ADAMTS12 ALX4 ASRGL1 BCAT1 BIN1 CBFA2T3 CCL18 EDARADD ETS1 EVL F3 FAM180A FERMT3 IL33R IL4 IL5RA KCNN3 LCE3A MAP3K20 MRPL28 MYO15A NDFIP2 NR4A2 OTOP1 PANX1 PLEKHG4B PRM1 PTGFRN RPL9 RPS6KA2 RPTOR SMC1B SPON2 STAT4 SYN3 TRAPPC9 ZFYVE28 ZNF648 ZNF703
Column: ALL-80-106.nxml-TABLE_4-Closest_coding_gene

Genes (20): CCDC80 CD14 FLG GLB1 HLA-DQB1 HLA-DRB1 IFNL3 IL10 IL13 MALT1 NAT2 NLRP3 OVOL1 PTPN22 SPINK5 STAT6 TLR2 TLR4 ZNF365 ZNF652
Column: ALL-80-106-s001.docx-1-Gene

Genes (69): BDNF CCL3 CCL4 CCL5 CCR4 CCR6 CCR7 CD14 CD274 CD3E CD3G CD40 CD44 CDKN1C CREBBP CSF1 CSF2 CTLA4 CXCL1 CXCL12 CXCL9 CXCR3 EP300 ETS1 FASLG FLG FOXP3 HLA-DQB1 HLA-DRB1 HLA-G ID2 IFNB1 IFNG IKZF2 IL10 IL12B IL17A IL17F IL1A IL1B IL1R1 IL2 IL21 IL22 IL2RA IL33 IL4 IL5 IL6 IL7R IL9 IRF8 ITGAL LIF MALT1 MAPRE2 MMP1 MMP13 MMP3 PDCD1 RUNX1 S100A6 SERPINE1 TGFB1 TLR2 TNFRSF10C TNFRSF25 TNFSF10 TOLLIP
Column: ALL-80-106-s001.docx-2-Gene

Paper: PMC11724255
